Paper: PMC13558746
Gene lists read by software from the paper's tables and supplementary files (Rummagene). Names were converted to human gene symbols, whatever the organism studied; row order is not kept.

Column: 41419_2026_9016_MOESM2_ESM.docx-0-Gene_A
Genes (8): CDK4, DLAT, DLD, DLST, G6PD, MCM6, OGDH, SREBF1

Column: 41419_2026_9016_MOESM3_ESM.docx-0-Gene_A
Genes (7): DLAT, DLD, DLST, OGDH, PDHB, SDHB, SLC25A51

Column: 41419_2026_9016_MOESM4_ESM.docx-0-Gene_A
Genes (11): ACACA, ACLY, ENO1, FASN, G6PD, LDHA, LDHB, PRPS1, PRPS2, SLC2A1, TKT

Column: 41419_2026_9016_MOESM6_ESM.xlsx-Sheet1-Primer_sequences
Genes (16): ACACA, ACLY, ACSS1, ACSS2, FADS2, FASN, G6PD, GLS, IDH1, IDH2, LDHA, MYC, SCD, SLC25A11, SLC7A5, SREBF1

Column: 41419_2026_9016_MOESM8_ESM.xlsx-Figure_6-Target
Genes (6): ACACA, ACLY, FASN, G6PD, LDHA, SREBF1

Column: 41419_2026_9016_MOESM8_ESM.xlsx-Figure_S6-Target
Genes (8): ACACA, ACLY, ACSS1, ACSS2, FADS2, FASN, SCD, SREBF1
